Paper: PMC11536072
Source: Rummagene, which extracts columns of genes from supplementary tables. Genes are given as human symbols even where the study used another organism, and not in the table's order.

Column: pnas.2318767121.sapp.pdf-3-gene_symbol
Genes (35): ADGRG5, ALOX12, AXL, C5AR1, CD164, CLEC7A, CSF1R, CTSS, DUSP6, GBP2, GPR171, GPR18, GPR183, GPR31, GPR33, GPR84, HCK, HLA-DOB, HSP90B1, IFI30, IRF7, ITGAL, KRAS, LGMN, MYD88, OAS1, OXER1, PTPN6, RHOA, SLC11A1, STMN1, TNFRSF1B, TNFRSF21, TYROBP, XCR1
